Paper: PMC8630351
Gene lists read by software from the paper's tables and supplementary files (Rummagene). Names were converted to human gene symbols, whatever the organism studied; row order is not kept.

Column: 12195_2021_Article_680.nxml--Primers
Caption: SYBR Green (Life Technologies Corporation, Foster City, CA, USA) using primers listed in Table **1**  List of primers used in this studyOCT4SOX2AFPα-SMANCAMCCND1CDKN1ABAXBCL2BrachyuryNestinGATA4FBN1CDH1ELNFBLN1COL12A1COL8A25.8S
Genes (15): AFP GATA4 COL12A1 FBLN1 COL8A2 CDH1 NCAM1 CCND1 FBN1 BCL2 BAX CDKN1A ELN POU5F1 SOX2
